Gene lists read by software from the paper's tables and supplementary files (Rummagene). Names were converted to human gene symbols, whatever the organism studied; row order is not kept.

Genes (9): ABCB4, SLC27A5, BAAT, CYP3A4, ABCG2, ABCB11, ABCC2, SULT2A1, UGT2B4
Column: 41598_2024_84368_MOESM1_ESM.docx-3-Gene

Paper: PMC11698831
